Paper: PMC12734256
Source: Rummagene, which extracts columns of genes from supplementary tables. Genes are given as human symbols even where the study used another organism, and not in the table's order.

Column: jcdd-12-00499.nxml-Table_2-Gene
Genes (9): ALPK3, FLNC, LAMP2, MYBPC3, MYH7, MYL3, TNNT2, TRIM63, TTN
